Source: Rummagene, which extracts columns of genes from supplementary tables. Genes are given as human symbols even where the study used another organism, and not in the table's order.

Genes (5): METTL3, GAPDH, COL2A1, DGCR8, ACAN
Column: JCMM-24-14013.nxml--Gene
Caption: GAPDH were used as internal controls, respectively. Results were analysed with the relative quantitative **2**  Primer sequencesMETTL3DGCR8miR‐126‐5ppri‐miR‐126‐5pU6ACANCOL2A1GAPDH

Paper: PMC7754036
